Paper: PMC11580252
Source: Rummagene, which extracts columns of genes from supplementary tables. Genes are given as human symbols even where the study used another organism, and not in the table's order.

Column: jitc-12-11-s002.pdf-2-Antibody
Genes (7): TNFRSF18, CD4, CD68, PTGS2, CSF1R, FOXP3, CD8A
